Paper: PMC4485834
Gene lists read by software from the paper's tables and supplementary files (Rummagene). Names were converted to human gene symbols, whatever the organism studied; row order is not kept.

Column: bbi-suppl.1-2015-001.nxml--GENES
Caption: and microRNA.org39 were used by the targetCompare40 tool to identify simultaneous putative target genes. **Table 2**  Common target genes of the miRNAs that were significantly downregulated in at least two GC samples compared with a noncancer antrum tissueEPS15IRF2BP2MTMR4NID1PDK4PPARGC1ARHOBTB1SLC39A9TP53INP1XPO5DNMT3BSIRT1PDGFRA
Genes (13): DNMT3B EPS15 IRF2BP2 MTMR4 NID1 PDGFRA PDK4 PPARGC1A RHOBTB1 SIRT1 SLC39A9 TP53INP1 XPO5
